Paper: PMC9119967
Source: Rummagene, which extracts columns of genes from supplementary tables. Genes are given as human symbols even where the study used another organism, and not in the table's order.

Column: 41598_2022_Article_12180.nxml--Acronym
Caption: achieved perfect scores during training and are closely related to different pharmacological applications (Table **3**)  Perfect-scoring targets with pharmacological applications used for virtual screening in the drug repurposing Hub and ChemBL databasesFPPSGCRGRIK1KITHPNPHSAHHPA2GACXCR4ADA
Genes (6): ADA, AHCY, CXCR4, FDPS, GRIK1, NR3C1
